Paper: PMC11157892
Gene lists read by software from the paper's tables and supplementary files (Rummagene). Names were converted to human gene symbols, whatever the organism studied; row order is not kept.

Column: 40104_2024_1038_MOESM1_ESM.pdf-0-Table_1_List_of_primers
Genes (7): SNAI1 NPPB GAPDH VIM TNFAIP3 CDH1 ALKAL1
